Source: Rummagene, which extracts columns of genes from supplementary tables. Genes are given as human symbols even where the study used another organism, and not in the table's order.

Genes (12): MUC1, MUC12, MUC13, MUC16, MUC17, MUC2, MUC3A, MUC4, MUC5AC, MUC5B, MUC6, MUC7
Column: 41467_2024_49805_MOESM1_ESM.pdf-0-Gene_Symbol

Genes (77): A2ML1, ACP3, ACYP1, ADGRL1, ADPRS, ALOX12, ANXA1, ANXA8, CALML3, CD109, CDA, CFL1, CLCA4, CLDN17, CPA4, CRABP2, CRISP3, CRNN, CSTA, CSTB, CTSH, CTSO, CTSV, DERA, DSC2, DSG1, DSG3, DSP, DYNC1I2, ERO1A, EVI5, GJB2, GPX3, HBS1L, IL1RN, IVL, KLK13, KRT13, KRT14, KRT5, KRT6A, KRTDAP, LGALS7B, LY6D, MPZL2, MVB12B, NCCRP1, ORM1, PERP, PIK3CB, PKP1, PLBD1, RASAL1, RHCG, RPL13A, RPL18A, RPL30, RPL35, RPL4, S100A12, S100A8, S100A9, SDR9C7, SERPINB1, SERPINB13, SERPINB3, SERPINB4, SPINK5, SPRR3, STS, TMPRSS11D, TMPRSS11E, TMT1A, TRIM29, UPP1, VSIG10L, ZNF185
Column: 41467_2024_49805_MOESM4_ESM.xlsx-Supplementary_Data_1-Unnamed_1

Genes (55): ADGRE5, AFP, ANXA3, ANXA5, ANXA7, ARSA, C6orf58, CAPG, CEACAM5, CHMP4B, CLCA4, CRACR2A, CTSA, DPP4, EMILIN2, EPX, FBXO6, FLNC, GBP6, GPX3, HDGF, HSH2D, ITGA3, ITGB1, ITGB5, KRT20, LAMA2, LCN1, LIPA, LSM8, MANBA, MRC1, MUC2, NPTN, NPTX2, NUMBL, PARP1, PCOLCE, PROM1, RPS27A, SCGB3A2, SERPINA12, SH3GL1, SLC1A1, SLC40A1, THG1L, TIMP1, TPD52, TWSG1, TXNRD1, UPK1B, VAV3, VNN2, VSIG4, ZG16B
Column: 41467_2024_49805_MOESM8_ESM.xlsx-Supplementary_Data_5-Unnamed_2

Paper: PMC11255260
